Paper: PMC7787871
Gene lists read by software from the paper's tables and supplementary files (Rummagene). Names were converted to human gene symbols, whatever the organism studied; row order is not kept.

Column: 5618786.f1.docx-0-Table_S1_Member_genes_of_the_Hallmark_inflammatory_response_gene_set_HALLMARK_INFLAMMATORY_RESPONSE
Caption: Table S1: member genes of the Hallmark inflammatory response gene set. Figure S1: association of the inflammation score with American Joint Committee on Cancer (AJCC) T- and N- category, and body mass index (BMI) in the TCGA cohort. Figure S2: association of the inflammation score with age in TNBC patients. Figure S3: scheme of the interplay between cancer cells and anti-/procancer immune cells  Click here for additional data file
Genes (100): NMI ATP2C1 GP1BA NDP CCL2 ADM ACVR2A ATP2A2 SELE FPR1 SLC7A2 SLC4A4 PIK3R5 IL10RA CX3CL1 PDE4B HAS2 IFNGR2 MYC PTAFR RIPK2 NFKBIA TNFRSF1B LCP2 CXCL11 EMP3 VIP P2RY2 OLR1 RAF1 CD14 BDKRB1 IFITM1 CD82 TAPBP IL18RAP HRH1 RELA PTPRE CALCRL LAMP3 CSF3 CD48 MEFV GABBR1 LIF TNFSF9 ABI1 DCBLD2 LTA SCARF1 IL18 LYN SLC31A1 TLR1 APLNR CXCL8 GNA15 C3AR1 PTGER4 MSR1 IL6 SRI MET TACR1 IRF1 PROK2 GPR132 CCR7 NOD2 ICAM4 CCL22 CHST2 HIF1A SERPINE1 INHBA RGS16 SLAMF1 IL15 KIF1B CXCR6 TNFSF10 TLR3 ADRM1 ITGB8 P2RX4 OSM IL2RB CMKLR1 KCNJ2 SLC1A2 EDN1 CCL5 BST2 ITGA5 SELL IL1B ROS1 CD69 F3

Column: 5618786.f1.docx-0-Table_S1_Member_genes_of_the_Hallmark_inflammatory_response_gene_set_HALLMARK_INFLAMMATORY_RESPONSE_2
Genes (100): GNAI3 IL1R1 HPN LDLR NFKB1 TLR2 NAMPT IL4R MEP1A STAB1 CSF3R ATP2B1 IRF7 SGMS2 HBEGF CXCL6 FZD5 CCRL2 SEMA4D LPAR1 TPBG BEST1 GCH1 MMP14 PTGER2 OSMR MARCO SLC28A2 PSEN1 TNFAIP6 NLRP3 IFNAR1 EBI3 ADORA2B PCDH7 CSF1 SLC11A2 LY6E TACR3 CD70 EREG KLF6 IL10 ABCA1 AHR AQP9 SPHK1 CLEC5A KCNA3 RTP4 IL12B CD40 TNFRSF9 ACVR1B ADGRE1 ICOSLG CXCL10 IRAK2 CCL7 CXCL9 CCL17 SLC7A1 LCK SELENOS GPR183 P2RX7 KCNMB2 GPC3 CDKN1A TIMP1 RHOG ITGB3 RGS1 ICAM1 MXD1 SCN1B NMUR1 C5AR1 CCL24 PVR CD55 TNFSF15 IL15RA RNF144B PLAUR FFAR2 AXL IL7R NPFFR2 OPRK1 SLC31A2 PDPN IL18R1 CYBB BTG2 CCL20 IL1A EIF2AK2 RASGRP1 PTGIR
